Paper: PMC11759300
Gene lists read by software from the paper's tables and supplementary files (Rummagene). Names were converted to human gene symbols, whatever the organism studied; row order is not kept.

Column: Table_1.docx-0-SubjectID
Genes (16): ALS2 ANG FIG4 FUS GLOD4 OPTN PSMA2 PSMA3 PSMA4 PSMB1 SETX SOD1 SPG11 TARDBP UBQLN2 VAPB
